Paper: PMC7681103
Gene lists read by software from the paper's tables and supplementary files (Rummagene). Names were converted to human gene symbols, whatever the organism studied; row order is not kept.

Column: thnov11p0132s2.xlsx-Sheet1-Unnamed_1
Caption: Supplementary table S3  Click here for additional data file
Genes (1714): A2ML1, AANAT, ABCA12, ABCC4, ABI3BP, ACADL, ACKR3, ACP7, ACSL1, ACSM1, ACSM2B, ACSM3, ACSM5, ACSS1, ACTN1, ACVRL1, ACY1, ADAM12, ADAM19, ADAM23, ADAM29, ADAM32, ADAMTS10, ADAMTS19, ADAMTS20, ADAMTS3, ADAMTS5, ADAP1, ADCY7, ADCYAP1R1, ADGRA1, ADGRA3, ADGRD2, ADGRG1, ADGRG2, ADPRHL1, ADRA2A, AEBP1, AFF2, AFF3, AFP, AGBL1, AGT, AHRR, AIF1L, AIFM2, AIPL1, AJAP1, AK5, AKAIN1, AKAP12, AKR1C1, AKR1C2, ALCAM, ALDH1A3, ALDH1L1, ALDOB, ALLC, ALOX5AP, ALPK1, ALS2CL, AMER1, AMHR2, AMIGO2, AMOTL2, AMY1B, AMY2B, ANGPTL2, ANGPTL7, ANKDD1B, ANKRD18B, ANKRD24, ANKRD50, ANO10, ANO3, ANO4, ANO7, ANO9, ANOS1, APLNR, APOA1, APOBEC3D, APOBEC3G, AQP3, AQP5, AR, ARC, ARHGAP10, ARHGAP18, ARHGAP19, ARHGAP20, ARHGAP23, ARHGAP36, ARHGAP42, ARHGAP6, ARHGEF17, ARHGEF2, ARHGEF26, ARHGEF35, ARHGEF38, ARID5B, ARL11, ARL9, ARMC12, ARRB1, ARSD, ARSI, ARTN, ASB12, ASCL5, ASPN, ASTN1, ASTN2, ATAD2, ATAD3C, ATOH8, ATP1A2, ATP1A3, ATP1B1, ATP2B3, ATP2C2, ATRNL1, AVPR1B, AZU1, B3GALT1, B3GLCT, B3GNT8, BAALC, BACH2, BAG3, BAIAP3, BAMBI, BASP1, BCAN, BCAR3, BCL11A, BCL3, BCO2, BCORL1, BDNF, BEND4, BEST4, BIRC3, BLACAT1, BLNK, BMP4, BMP5, BMP6, BMP8B, BMPER, BMPR1B, BRINP1, BRINP2, BSPRY, BST1, BTBD16, BTG2, BTNL2, C10orf67, C10orf71, C11orf16, C11orf87, C12orf75, C1QL1, C1QTNF4, C1QTNF7, C1R, C1RL, C1orf54, C1orf74, C22orf42, C2CD4A, C2orf72, C2orf80, C3, C3orf52, C3orf80, C4orf50, C6orf132, C7, C7orf57, C8orf34, C9orf50, CA12, CA14, CA9, CABP1, CABP7, CABYR, CACNA1A, CACNA1B, CACNA1G, CACNA2D3, CACNG8, CADPS2, CALB1, CALD1, CALHM1, CALHM2, CALN1, CAMK1D, CAMK2A, CAMKV, CAPG, CAPN5, CASP3, CASQ2, CASR, CAST, CAT, CATSPERB, CBFB, CBLC, CCDC158, CCDC170, CCDC175, CCDC188, CCDC33, CCDC68, CCDC69, CCDC80, CCDC81, CCDC85A, CCDC86, CCL4L2, CCNA1, CCNE1, CCNF, CCNI2, CD209, CD274, CD82, CD83, CD9, CDC25A, CDC42EP1, CDC42EP3, CDC42EP4, CDH11, CDH12, CDH20, CDH22, CDH23, CDH3, CDH4, CDH9, CDK18, CDK6, CDKN1A, CEACAM19, CEACAM20, CEBPD, CECR2, CELF2, CEMIP2, CENPW, CEP85, CERK, CERKL, CERS1, CETP, CFAP144, CFAP221, CFAP46, CFAP47, CGA, CGNL1, CGREF1, CHAC1, CHAD, CHADL, CHI3L1, CHML, CHRM5, CHRNA1, CHRNA2, CHRNA3, CHRNB4, CHRNE, CHRNG, CHST8, CHST9, CIB2, CIB4, CIBAR2, CIMAP1D, CIMIP2C, CIT, CITED1, CITED2, CKB, CLCNKB, CLDN1, CLDN11, CLDN16, CLDN18, CLEC2D, CLEC2L, CLEC4E, CLGN, CLMB, CLMP, CLTCL1, CLVS1, CLVS2, CMBL, CMKLR2, CMPK2, CNFN, CNKSR1, CNKSR2, CNKSR3, CNNM1, CNR1, CNTF, CNTN2, CNTN3, CNTN4, CNTNAP3B, CNTNAP4, CNTNAP5, COL17A1, COL20A1, COL22A1, COL26A1, COL28A1, COL4A3, COL4A4, COL6A1, COL6A3, COL6A6, COL9A2, COLEC11, COLQ, CORO2B, COXFA4L2, COXFA4L3, CPNE4, CPNE5, CPNE8, CPNE9, CPXM2, CRABP2, CRACD, CRACDL, CRB2, CREB3L1, CREB5, CRHBP, CRHR2, CRIM1, CRTAC1, CRYGB, CRYGC, CRYGD, CSF1, CSF3, CSMD1, CSMD2, CSRNP1, CSRP2, CTAGE4, CTHRC1, CTSV, CTXN1, CX3CL1, CX3CR1, CYBRD1, CYP11A1, CYP2C18, CYP2J2, CYP2S1, CYP2U1, CYP4F12, CYP4X1, CYS1, CYTH3, CYTL1, CYYR1, DACT1, DAPK1, DBNDD2, DCAF12L2, DCDC2, DCLK3, DCN, DCST1, DCST2, DCXR, DDC, DDIT4, DDN, DDO, DEFB132, DEPTOR, DERL3, DGAT2, DGKB, DGKI, DGKK, DHRS2, DHRS9, DIAPH2, DIO2, DIRAS2, DISP3, DLEC1, DLGAP1, DLK1, DMKN, DNAH11, DNASE1, DNM3, DNTT, DOC2B, DOK7, DRAXIN, DRC7, DRD1, DRP2, DSCAM, DTX4, DUSP1, E2F3, EBF1, EBF2, EBF3, EBF4, ECEL1, EDARADD, EDIL3, EDN3, EFCC1, EFEMP1, EFEMP2, EFHC2, EFNB3, EGFR, EGLN3, EGR1, EGR2, EGR3, EIF4E1B, ELAVL4, ELF3, ELF4, ELFN1, ELL, ELMO1, ELMOD1, ELOVL7, EMB, EMILIN1, EMILIN2, EMILIN3, ENAH, ENC1, ENPP5, ENTPD2, ENTPD3, ENTREP2, EPB41L4A, EPCIP, EPHA1, EPHA4, EPHA8, EPHB6, EPHX4, EPN3, EPS8, EPS8L1, EPS8L2, ERAP2, ERICH2, ERICH3, ERN1, ERRFI1, ESM1, ESR2, ETNK2, ETNPPL, ETV1, ETV4, ETV5, EVPL, EXTL1, EYA2, EZR, F10, F2R, F2RL1, F2RL2, F3, F5, F7, FABP3, FABP5, FAH, FAM131B, FAM131C, FAM133A, FAM13C, FAM163A, FAM167A, FAM174B, FAM222A, FAM43B, FAM47C, FAM53B, FAM89A, FASN, FAT2, FAT3, FAT4, FBLN1, FBLN5, FBN1, FBN3, FBXO32, FCGR1A, FEV, FEZ1, FFAR4, FGD4, FGF1, FGF2, FGF20, FGFR1, FGFR3, FHAD1, FHL2, FHOD3, FIBIN, FIGN, FJX1, FKBP5, FLG, FLRT2, FLRT3, FMO3, FMO5, FMOD, FN1, FNDC10, FOLR1, FOS, FOSB, FOSL2, FOXI2, FOXL1, FOXL2, FOXL2NB, FOXN4, FOXO1, FOXO3, FOXP4, FOXS1, FRAS1, FREM1, FRMD4B, FRMPD2, FSCN2, FSHB, FSIP2, FST, FSTL1, FSTL4, FTCDNL1, FZD8, G0S2, GABBR2, GABRA5, GABRB2, GABRD, GABRG3, GABRR2, GAD1, GADD45G, GAL, GAL3ST1, GAL3ST3, GALNT10, GALNT12, GALNT7, GALNT9, GALR1, GAP43, GAPT, GAREM1, GAS1, GAS2, GAS2L1, GAS6, GAS7, GATA2, GATM, GCNT2, GCSAML, GDA, GDF7, GDNF, GDPD2, GDPD5, GFAP, GFOD1, GFRA1, GFRA2, GFRA3, GGT5, GHR, GHRHR, GJB7, GJC1, GLB1L2, GLDC, GLI2, GLRA1, GLRA2, GLT1D1, GLUL, GMPR, GNA13, GNAL, GNB4, GNLY, GNRHR, GOLT1A, GP6, GPA33, GPAT2, GPBAR1, GPC3, GPC4, GPR12, GPR137C, GPR143, GPR149, GPR62, GPR87, GPRC5B, GPRIN2, GPSM1, GPT, GPX2, GRAMD2A, GRB14, GREB1, GRIA1, GRIA3, GRID2IP, GRIK2, GRIK4, GRM1, GRM2, GRM5, GRM8, GRP, GSDMB, GSDME, GSG1L, GSTP1, GSTT2, GSTT2B, GUCA1C, GUCY1A1, GUCY1A2, GUCY1B1, GULP1, GYG2, H2AC20, H2AC25, HAP1, HAS1, HBA1, HBA2, HCRTR1, HDC, HEATR4, HEPH, HERC5, HES6, HEYL, HFE, HGFAC, HHEX, HIF3A, HLA-A, HMCN1, HMGB3, HNMT, HOMER2, HP, HPCA, HPCAL1, HPCAL4, HPSE2, HRCT1, HRH2, HRH3, HRK, HS3ST1, HSD11B2, HSH2D, HSPA12A, HSPA2, HSPB3, HSPB6, HSPB7, HTR1A, HTR1D, HTR3A, HTR4, HTR6, HTR7, HTRA3, ID2, IDH1, IGDCC3, IGDCC4, IGF1R, IGFBPL1, IGFL4, IGLON5, IGSF10, IGSF21, IGSF9, IKZF3, IL13RA2, IL17D, IL17RD, IL18R1, IL2RA, IL6R, ILDR2, INAFM1, INHA, INKA2, INSM1, INSRR, INSYN1, INTS6L, IQGAP2, IQSEC1, IRF6, IRS2, ISL2, ISLR, ISOC1, ITGA6, ITGA7, ITGA9, ITGB5, ITGB8, ITGBL1, ITPKA, JAK1, JAKMIP1, JCAD, JUN, JUNB, KBTBD12, KCNA2, KCNA3, KCNB2, KCNC4, KCND1, KCND3, KCNG3, KCNG4, KCNH6, KCNH8, KCNIP3, KCNJ11, KCNJ2, KCNJ6, KCNK3, KCNK9, KCNN3, KCNN4, KCNQ3, KCNQ5, KCNS2, KCNT1, KCNT2, KCTD14, KCTD15, KCTD16, KCTD4, KCTD8, KDM1B, KDR, KIAA0040, KIAA0513, KIAA1549L, KIAA1755, KIAA2012, KIF17, KIF18A, KIF21B, KIF26A, KIF26B, KIF4A, KIF6, KIFC3, KIRREL2, KISS1R, KLF13, KLF15, KLF7, KLF8, KLF9, KLHDC7B, KLHL13, KLHL21, KLHL23, KLHL29, KLK10, KLK14, KNCN, KREMEN2, KRT19, KRT222, KRTAP20-2, KRTAP5-9, L3MBTL3, L3MBTL4, LAMA1, LAMA2, LAMA3, LAMB3, LAMC3, LAPTM4B, LARGE2, LASP1NB, LCN12, LDB3, LDHB, LDLRAD2, LDLRAD3, LDLRAP1, LEFTY2, LEMD1, LETM2, LGALS2, LGI1, LIFR, LINGO3, LIX1, LKAAEAR1, LLGL2, LMCD1, LMO1, LMOD1, LOXHD1, LPAR1, LRATD1, LRFN1, LRFN2, LRIG1, LRIT3, LRMDA, LRP4, LRP8, LRRC10B, LRRC3B, LRRC4, LRRC4B, LRRC4C, LRRTM2, LRRTM3, LSAMP, LUM, LURAP1, LY6E, LY6H, LYPD1, LYPD3, LYVE1, MAB21L1, MAGEC3, MAGEL2, MAK, MALRD1, MAMDC2, MAML3, MAMLD1, MANSC4, MAOB, MAP2K6, MAP3K15, MAP3K19, MAP3K6, MAP3K9, MAPK12, MAPK15, MARCKSL1, MARVELD1, MAST4, MATN2, MC3R, MCC, MDFI, MDK, MECOM, MEGF10, MELTF, MET, MEX3A, MFAP2, MGAM, MGAT3, MGAT4C, MGAT5B, MGLL, MGP, MICA, MIDEAS, MINAR1, MIOS, MITF, MLF1, MLLT11, MMP17, MMP19, MMP2, MMP23B, MMP25, MMP28, MMP9, MNX1, MOBP, MPHOSPH9, MPP1, MPPED1, MPPED2, MPV17L, MREG, MRLN, MSC, MT3, MTAP, MTHFD1L, MTHFD2, MTRFR, MTRR, MTUS1, MUC12, MUC15, MUC5B, MUC6, MUSK, MX1, MXD4, MXRA5, MYBL2, MYBPHL, MYH6, MYL10, MYL11, MYLK3, MYO15A, MYO16, MYO18B, MYO3B, MYO5C, MYO7A, MYO9A, MYOF, MYOT, NAALADL1, NAB2, NAGS, NALF2, NANOS3, NCAM2, NDRG1, NDST4, NEB, NEFH, NEFM, NEK10, NEK2, NEK6, NET1, NETO2, NEUROD1, NEUROD2, NFIL3, NFKBIA, NGEF, NGFR, NHLH2, NHLRC4, NHS, NHSL3, NIM1K, NIN, NINJ2, NIPAL2, NKD1, NLGN3, NLRP1, NMRK2, NNAT, NOG, NOS1, NOX4, NOX5, NPAS3, NPR1, NPR3, NPTX1, NPTX2, NR1I2, NR2E3, NR2F2, NR3C1, NR5A1, NRG4, NRXN2, NSDHL, NSG2, NTM, NTNG1, NTNG2, NTRK1, NTRK2, NUDT10, NUDT11, NUDT7, NWD1, NXN, NXNL2, OAF, OCA2, OGFRL1, OGN, OLFML3, OLR1, OPCML, OPLAH, OPN3, OR2A7, OR7D2, ORMDL3, OSBPL1A, OSBPL3, OSGIN1, OXER1, P2RX2, PABPC1L2A, PABPC1L2B, PALD1, PALLD, PALM3, PAQR4, PAQR8, PCBP3, PCDH18, PCDH9, PCDHA12, PCDHA3, PCDHA8, PCDHA9, PCDHB1, PCED1B, PCOLCE2, PCP4L1, PCYT1B, PDE1B, PDE1C, PDE2A, PDE4B, PDE5A, PDE6A, PDE6C, PDE6G, PDE8B, PDE9A, PDGFA, PDGFB, PDGFD, PDGFRL, PDK4, PDLIM4, PDZD2, PDZRN3, PDZRN4, PEBP4, PEG3, PFKFB2, PFKFB3, PGM5, PGR, PHACTR3, PHEX, PHOSPHO1, PHYHD1, PHYHIP, PI16, PIF1, PIGR, PIK3C2G, PIP5K1B, PIPOX, PITPNM2, PITPNM3, PKD1, PKDCC, PKIA, PLA2G1B, PLA2G4A, PLA2G4C, PLA2G4E, PLAAT4, PLAGL1, PLAUR, PLBD1, PLCB1, PLCD3, PLCH2, PLCXD2, PLD1, PLD4, PLEKHA7, PLEKHD1, PLIN1, PLK3, PLPP7, PLPPR1, PLPPR3, PLS3, PLTP, PLXDC2, PLXNA2, PM20D1, PMAIP1, PNMA2, PNMA3, PNMA5, PNMA6A, PODN, POF1B, POLE4, POLR2F, POMC, POPDC1, POR, POSTN, POU1F1, POU2AF3, POU2F3, POU6F2, PPBP, PPEF1, PPIF, PPM1E, PPP1R14C, PPP1R1A, PRCD, PRDM1, PRELP, PRIMA1, PRKAB1, PRKAB2, PRKCG, PRKCQ, PRKD3, PRKG2, PRLR, PROM1, PROM2, PRPH, PRR15, PRR15L, PRR18, PRR22, PRR29, PRRX1, PRSS22, PRSS35, PRSS50, PRSS8, PRX, PSAT1, PSRC1, PTCH1, PTCHD1, PTCHD4, PTGDR2, PTGIR, PTGIS, PTHLH, PTN, PTPN5, PTPN9, PTPRC, PTPRD, PTPRK, PTPRO, PTPRT, PTX3, PWWP2B, PYGM, PYROXD2, QPRT, RAB11FIP5, RAB13, RAB20, RAB26, RAB27B, RAB34, RAB37, RAB38, RAB6B, RAB7B, RADIL, RAMP1, RAP1GAP, RAP1GAP2, RAPGEFL1, RARRES1, RARRES2, RASA3, RASAL1, RASD1, RASEF, RASGRF1, RASL10A, RASL10B, RASSF2, RASSF3, RAX2, RBFOX3, RBM24, RBM47, RBP4, RBPMS, RD3, RDH12, RDH16, REEP1, RELL2, REN, RESP18, RFESD, RFLNB, RFX1, RGS20, RGS3, RGS4, RHBDL3, RHBG, RHEX, RHOB, RHOBTB1, RHOBTB3, RHOD, RHOU, RHOV, RILP, RNF112, RNF175, RNF182, RNPC3, ROR2, RORB, RPE65, RPGR, RPGRIP1, RPH3A, RPRM, RPS6KA1, RPS6KA2, RRAS, RSAD2, RTL9, RTN4R, RTN4RL1, RUNDC3B, RXRG, RYR2, S100A11, S100B, SACK1F, SACS, SALL1, SAMD11, SAMD4A, SAMD5, SAMSN1, SAPCD2, SARDH, SASH1, SAXO4, SAXO5, SAXO6, SBK2, SCARA5, SCD, SCGB1D2, SCGB3A1, SCGN, SCN1B, SCN2B, SCN3A, SCNN1B, SCNN1G, SCRT1, SCRT2, SCTR, SDC1, SDC3, SDC4, SDK1, SDR42E1, SEL1L3, SELPLG, SEMA3A, SEMA4A, SEMA6D, SEMA7A, SERINC5, SERTAD4, SERTM1, SERTM2, SESN1, SEZ6, SEZ6L, SFRP1, SFRP4, SFRP5, SFTPA1, SGCZ, SGMS2, SH2B2, SH2D2A, SH2D3A, SH2D4A, SH2D7, SH3BGR, SH3BGRL2, SH3BP4, SH3GL2, SH3RF3, SHANK2, SHBG, SHC3, SHD, SHH, SHISA3, SHISA8, SHISAL1, SHISAL2B, SHROOM1, SHROOM3, SIGIRR, SIGLEC16, SIGLEC8, SLC10A4, SLC12A3, SLC12A5, SLC12A8, SLC15A2, SLC16A1, SLC16A10, SLC16A12, SLC16A5, SLC17A3, SLC17A4, SLC17A9, SLC19A2, SLC1A2, SLC1A3, SLC22A16, SLC22A23, SLC25A25, SLC25A30, SLC25A33, SLC25A43, SLC26A4, SLC26A8, SLC26A9, SLC27A2, SLC28A3, SLC29A3, SLC2A12, SLC2A3, SLC2A4, SLC2A9, SLC30A10, SLC35D4, SLC35F2, SLC38A4, SLC39A8, SLC44A4, SLC44A5, SLC46A3, SLC47A1, SLC4A10, SLC4A3, SLC5A8, SLC6A1, SLC6A11, SLC6A8, SLC7A11, SLC7A2, SLC8A3, SLC9A2, SLCO4C1, SLCO5A1, SLITRK1, SLPI, SMARCD2, SMC1B, SMC6, SMIM10L2A, SMIM45, SMKR1, SMO, SMOC1, SNAI2, SNCB, SNTG2, SNX33, SOCS1, SOCS3, SORBS2, SOX11, SOX13, SOX14, SOX15, SOX4, SOX5, SP100, SPACA6, SPAG17, SPARCL1, SPATA13, SPATA20, SPATA31D1, SPATA9, SPATS2L, SPESP1, SPINK2, SPINK4, SPIRE2, SPMIP5, SPMIP6, SPMIP8, SPOCK1, SPRED1, SPRED2, SPRED3, SPRY4, SPSB4, SPTSSB, SPX, SRCIN1, SRL, SSC4D, SSTR1, SSTR3, SSX2IP, ST18, ST3GAL5, ST6GALNAC5, ST8SIA1, ST8SIA4, ST8SIA5, STAC, STAC2, STAP2, STAR, STBD1, STEAP1, STEAP1B, STK17B, STK32B, STX1B, SULT1C2, SULT1C4, SUN3, SUSD3, SUSD4, SV2C, SVEP1, SVOP, SYCE1L, SYNDIG1L, SYNGR1, SYNJ2, SYNPO, SYNPR, SYPL2, SYT1, SYT12, SYT17, SYT5, SYT6, SYT7, SYTL1, SYTL2, TACC2, TACSTD2, TAFA4, TAFA5, TANC1, TAS1R1, TBC1D2, TBC1D4, TBC1D8, TBKBP1, TBX1, TBX19, TCEA3, TCN2, TCP11, TDRD10, TDRD9, TENM2, TENT5C, TEX26, TFEB, TFR2, TGFA, TGFBR3, THBS2, THRSP, THY1, TIFA, TIGAR, TIMP1, TINCR, TIPARP, TIPE3, TLCD2, TLE1, TLL1, TLN2, TLR5, TM6SF2, TM7SF2, TMA16, TMCO4, TMEFF2, TMEM100, TMEM119, TMEM121B, TMEM123, TMEM184A, TMEM196, TMEM200A, TMEM229A, TMEM229B, TMEM255A, TMEM255B, TMEM272, TMEM35A, TMEM45B, TMEM53, TMEM72, TMEM74, TMEM86A, TMIE, TMOD1, TMPRSS6, TMPRSS9, TNC, TNFRSF19, TNFRSF1A, TNFSF11, TNFSF15, TNNC2, TNS3, TOB2, TOGARAM2, TP53I11, TPBG, TPBGL, TPH1, TPM1, TPM4, TPRG1, TPST2, TRAF5, TREM2, TREX2, TRHR, TRIB1, TRIL, TRIM21, TRIM3, TRIM45, TRIM47, TRIM6, TRIM62, TRIM67, TRIM71, TRIM9, TRIP10, TRIP13, TRPC7, TRPV4, TRPV6, TSC22D1, TSC22D3, TSPAN1, TSPAN19, TSPAN2, TSPAN33, TTC39C, TTC9, TTLL6, TTLL9, TTYH1, TUBA4B, TUBB1, TUBB4A, TXNIP, UACA, UBA7, UBASH3B, UGT2A1, UGT3A2, UNC13C, UNC13D, UNC5A, UNC5C, UNC5D, UPK3A, UPP1, URB2, USH1C, USH1G, USP24, USP31, USP35, USP43, USP51, USP53, USP54, VASH1, VASH2, VAT1L, VAV1, VAV3, VCAM1, VCAN, VCF1, VDR, VEGFC, VIPR1, VIPR2, VLDLR, VMO1, VSIG1, VSIG10L, VSIG2, VSTM4, VSX1, VTN, VWC2, WDR62, WDR64, WFDC1, WFDC2, WLS, WNT10A, WNT10B, WNT11, WNT3, WNT4, WNT7B, WNT9A, XCL1, XK, XKR6, XKRX, XYLT1, YBX3, ZAR1, ZBBX, ZBED2, ZBTB16, ZBTB20, ZBTB8A, ZC3H12A, ZDHHC22, ZFAND5, ZFP36, ZFP92, ZG16B, ZIM2, ZMAT4, ZNF124, ZNF157, ZNF185, ZNF189, ZNF275, ZNF300, ZNF311, ZNF365, ZNF385C, ZNF385D, ZNF423, ZNF521, ZNF648, ZNF69, ZNF703, ZNF704, ZNF750, ZP1, ZSCAN4
